Paper: PMC12681845
Source: Rummagene, which extracts columns of genes from supplementary tables. Genes are given as human symbols even where the study used another organism, and not in the table's order.

Column: ijbsv22p0178.nxml-Table_1-Gene
Genes (10): MT-ATP6, MT-ATP8, MT-CO1, MT-CO2, MT-ND1, MT-ND2, MT-ND5, SIRT6, TFAM, YY1

Column: ijbsv22p0178s1.pdf-54-TEAD3
Genes (64): ASCL1, ATF7, BACH2, BARX1, BHLHE22, BHLHE23, BSX, CDX1, CEBPG, CLOCK, CREB3L1, DLX6, DUXA, E2F8, EMX2, EVX1, EVX2, FIGLA, FOXB1, FOXC2, FOXD2, FOXK1, FOXO6, GATA6, GBX1, GBX2, GMEB2, GRHL2, GSC2, GSX1, GSX2, HES5, HES7, HESX1, HEY1, HMBOX1, HOXA10, HOXA2, HOXB13, HOXB2, HOXB3, HOXC10, HOXC12, HOXC13, HOXD11, HOXD12, HOXD13, ISL2, MNT, MTF1, NFE2, NRL, OLIG1, OLIG3, RXRB, SOX21, SOX4, SOX8, SREBF2, TEF, TFAP2B, TFE3, TFEC, TP73

Column: ijbsv22p0178s1.pdf-54-SPI1
Genes (65): BCL11A, BCL6, BHLHE40, CEBPD, CREB1, CTCF, CTCFL, E2F1, E2F3, E2F4, EGR1, ELF1, ELK4, ERG, ESR1, ETS1, ETS2, ETV1, ETV7, FLI1, FOS, FOXH1, FOXP1, GABPA, GATA1, GLIS1, HOXA1, IRF1, IRF4, JUND, KLF1, KLF5, KLF9, MAFF, MAFK, MAX, MXI1, NFYA, NR2F2, NRF1, OTX2, PAX5, PGR, RBPJ, REST, RUNX1, RUNX3, RXRG, SOX2, SPIB, TCF12, TCF3, TCF4, TCF7L2, TEAD4, TFAP2A, TFAP2C, TFDP1, THAP1, ZBTB17, ZBTB7A, ZNF143, ZNF263, ZNF384, ZNF76

Column: ijbsv22p0178s1.pdf-54-NR3C1
Genes (19): ATF4, E2F2, ELK1, ESRRA, FOXK2, GATA3, HIF1A, IRF2, JUN, KLF7, MYCN, PLAG1, RELB, TCF7L1, TEAD2, TFAP4, XBP1, ZNF213, ZNF574

Column: ijbsv22p0178s1.pdf-54-FOXO4
Genes (24): ATF3, CDX2, DBP, FOXD3, FOXI1, FOXP3, HOXA3, HOXA4, HOXA5, HOXA9, HOXB7, HOXB8, HOXD10, HOXD8, HOXD9, HSF1, PKNOX1, POU1F1, POU2F2, POU3F1, POU3F2, POU6F1, SRY, USF2

Column: ijbsv22p0178s1.pdf-54-GATA2
Genes (9): E2F6, E2F7, MITF, MYB, MYC, RELA, SP1, TP53, TP63

Column: ijbsv22p0178s1.pdf-54-MAZ
Genes (8): AR, FOXA2, POU2F1, POU5F1, SRF, STAT1, USF1, VDR

Column: ijbsv22p0178s1.pdf-59-YTHDC2
Genes (48): VPS4B, VPS51, VPS72, VRK2, VTA1, VTN, VWA5B2, WASF2, WASL, WBP11, WBP2, WBP4, WDFY1, WDR12, WDR33, WDR6, WDR77, WDR83, WIZ, WLS, WNT16, WRN, WRNIP1, WTAP, WWP1, WWP2, XPC, XPO1, XPO4, XPO5, XPO7, XPOT, XRCC1, XRCC4, XRCC5, XRCC6, XRN1, XRN2, YBEY, YIF1A, YIF1B, YIPF4, YIPF5, YIPF6, YJU2, YLPM1, YME1L1, YPEL5

Column: ijbsv22p0178s1.pdf-69-SDSL
Genes (63): RRP7A, RRP8, RRP9, RRS1, RSAD1, RSBN1, RSL1D1, RSL24D1, RSPRY1, RSRC2, RTCA, RTF1, RTKN, RTN3, RTN4, RTN4R, RTRAF, RUFY1, RUSF1, RUVBL1, RUVBL2, S100A10, S100A11, S100A13, S100A14, S100A16, S100A4, S100A7, S100A8, S100A9, SAAL1, SACM1L, SAFB, SAMD1, SAMHD1, SAMM50, SAP130, SAP18, SAP30, SAP30BP, SAP30L, SARS1, SARS2, SART1, SBDS, SBF1, SCAF1, SCAF11, SCAF4, SCAF8, SCAI, SCARB2, SCD, SCFD1, SCMH1, SCP2, SCRIB, SCYL2, SDAD1, SDC1, SDC3, SDC4, SDCBP

Column: ijbsv22p0178s1.pdf-77-PFN2
Genes (53): PALLD, PALM, PALS1, PAPOLA, PAPSS1, PAPSS2, PARG, PARP1, PARP12, PARP2, PARP4, PARP9, PARVA, PAWR, PAXX, PBDC1, PBRM1, PBXIP1, PC, PCCB, PCF11, PCK2, PCMT1, PCNP, PCNX3, PCYT1A, PDAP1, PDCD11, PDF, PDIA3, PDIA4, PDIA5, PDIA6, PDLIM5, PDLIM7, PDXDC1, PDXP, PEBP1, PECR, PELO, PEPD, PES1, PEX5, PEX6, PFAS, PFDN2, PFDN4, PFDN6, PFKFB3, PFKL, PFKM, PFKP, PFN1

Column: ijbsv22p0178s1.pdf-78-PALD1
Genes (66): NUBP2, NUDT2, NUDT21, NUDT4, NUMB, NUMBL, NUP107, NUP133, NUP153, NUP155, NUP160, NUP188, NUP205, NUP214, NUP35, NUP37, NUP42, NUP50, NUP54, NUP85, NUP88, NUP93, NUP98, NUSAP1, NVL, NXN, OAS3, OASL, OAT, ODR4, OGA, OGDH, OGFR, OGT, OLA1, OPA1, ORC1, ORC2, ORC3, ORC4, ORC5, OS9, OSBPL10, OSBPL11, OSBPL2, OSBPL3, OSBPL6, OSBPL8, OSBPL9, OTUB1, OTUD6B, OTULIN, OTX1, OXA1L, OXSM, P2RX7, P3H1, P4HA1, P4HA2, P4HB, PADI2, PAF1, PAICS, PAK1IP1, PAK2, PAK4

Column: ijbsv22p0178s1.pdf-101-CAT
Genes (59): BRI3BP, BRIX1, BRK1, BRMS1L, BRPF1, BSG, BSPRY, BST2, BTAF1, BTBD10, BTBD9, BTRC, BUD13, BUD23, BUD31, BYSL, BZW1, BZW2, C11orf68, C17orf75, C1orf174, C3, C5orf24, C8orf33, C8orf82, C9orf78, CAAP1, CACTIN, CACYBP, CALD1, CALR, CALU, CAMK2D, CAMK2G, CAMSAP1, CAMSAP2, CAMSAP3, CAND1, CANX, CAP1, CAPG, CAPN1, CAPN2, CAPN5, CAPN6, CAPN7, CAPNS1, CAPRIN1, CARD19, CARHSP1, CARM1, CASC3, CASK, CASP14, CASP7, CASP8, CASP9, CAST, RMP24
